Gene lists read by software from the paper's tables and supplementary files (Rummagene). Names were converted to human gene symbols, whatever the organism studied; row order is not kept.

Genes (1857): ABCA5, ABCA6, ABCD3, ABHD12, ABHD14B, ABHD3, ABHD4, ABI3, ABTB1, ABTB2, ACAD11, ACAD9, ACBD5, ACD, ACKR3, ACOT2, ACOT8, ACSL3, ACTR1B, ADARB2, ADAT2, ADCY4, ADD3, ADPGK, ADPRM, ADPRS, AEBP1, AFF1, AGAP2, AGO1, AGRN, AHCYL1, AICDA, AIM2, AIMP1, AIMP2, AKAP1, AKAP13, AKAP8, AKR1A1, AKR7A2, ALDH1B1, ALDH2, ALDH5A1, ALDH8A1, ALG1, ALKBH2, ALKBH7, ALMS1, ALS2, ALYREF, ANAPC16, ANGEL1, ANGEL2, ANGPTL6, ANKIB1, ANKLE1, ANKMY1, ANKRD10, ANKRD29, ANKRD52, ANKZF1, ANP32A, ANXA2, ANXA2R, ANXA4, ANXA7, AP1B1, AP1M1, AP1S1, AP2A1, AP2B1, AP3B1, AP4B1, APEX2, APH1A, APOL2, APTX, AQP9, ARF4, ARHGAP17, ARHGAP30, ARHGAP31, ARHGEF6, ARHGEF7, ARK2N, ARL2, ARL5B, ARL6, ARMCX3, ARRB1, ARRDC1, ARRDC2, ASAH1, ASF1A, ASF1B, ASPHD2, ASPM, ASTN2, ATAD1, ATAD2, ATAD3A, ATAD3B, ATF2, ATF3, ATG14, ATG16L2, ATG4A, ATG4C, ATG9A, ATL3, ATMIN, ATOSA, ATOX1, ATP10D, ATP11C, ATP1B1, ATP5F1A, ATP5F1D, ATP5F1E, ATP5IF1, ATP5MG, ATP5MJ, ATP5MK, ATP5PF, ATP6V0A1, ATP6V1C1, ATRAID, ATXN3, AUNIP, AURKA, AUTS2, B3GALT6, B3GLCT, B4GAT1, BABAM1, BAG1, BANF1, BANP, BCAR1, BCAT2, BCL9, BCO1, BECN1, BEND4, BEST1, BET1, BHLHE22, BIRC6, BKGD, BLCAP, BLK, BLMH, BLOC1S6, BLTP1, BMAL2, BMF, BMPR2, BMS1, BORCS6, BPHL, BPNT2, BRD10, BRI3BP, BRIX1, BTAF1, BTN3A3, BUD13, C12orf57, C12orf60, C18orf54, C19orf25, C19orf44, C19orf47, C19orf53, C1QBP, C1orf159, C1orf52, C2orf92, C3orf18, C9orf40, CA13, CA2, CACNB3, CAD, CALCOCO2, CALHM2, CAMK2D, CAMK2G, CAMLG, CAMSAP1, CAPN2, CAPRIN1, CARD14, CARNMT1, CBL, CBR1, CBX7, CCDC107, CCDC14, CCDC167, CCDC18, CCDC184, CCDC186, CCDC24, CCDC28B, CCDC78, CCDC85B, CCDC88B, CCDC88C, CCND1, CCND3, CCNE1, CCNF, CCNI2, CCNL1, CCPG1, CCR7, CCT4, CCT5, CD164, CD22, CD244, CD274, CD300A, CD320, CD38, CD40, CD52, CD55, CD69, CD82, CD83, CD96, CDC42EP2, CDC42EP4, CDC42SE2, CDC45, CDC50A, CDC6, CDCA2, CDCA8, CDK1, CDK10, CDK13, CDK17, CDK2, CDK5RAP3, CDKN1A, CDKN2D, CDKN3, CDR2, CDT1, CELF1, CEMIP2, CENPE, CENPO, CENPP, CENPV, CENPW, CENPX, CEP135, CEP152, CEP55, CEP70, CEP95, CERS2, CES4A, CFAP68, CFAP73, CFAP97, CHAC2, CHD1, CHD6, CHL1, CHLSN, CHMP2A, CHMP4B, CHMP4C, CHMP5, CHPF, CHSY1, CIAO2A, CIRBP, CISH, CKAP2, CKLF, CLCN7, CLDN20, CLDN22, CLK1, CLK4, CLMB, CLPP, CLSTN1, CLTB, CLUH, CLUL1, CLYBL, CMC2, CMPK2, CNBP, CNKSR3, CNN3, CNNM4, CNOT8, CNST, COA5, COA6, COMMD1, COMMD4, COMMD8, COMT, COMTD1, COPG1, COPRS, COPS6, COQ3, COQ8B, COQ9, CORO1B, COX14, COX20, COX4I1, COX6B1, CPSF1, CPTP, CPXM1, CREBL2, CREM, CRIP3, CROT, CRY1, CSE1L, CSNK2A3, CSRNP1, CSTF2, CTC1, CTDNEP1, CTIF, CTR9, CTSS, CTTN, CUEDC2, CUL4A, CWC22, CXorf38, CYB5R3, CYB5R4, CYBC1, CYP2R1, CYP2U1, CYRIB, CYS1, CYTH4, CZIB, DAP, DAP3, DAZAP2, DBF4, DBNDD1, DBNL, DCAF4, DCLRE1B, DCTN1, DCXR, DDHD2, DDI2, DDN, DDX17, DDX28, DDX39A, DDX56, DDX60, DDX60L, DELE1, DEPDC1B, DERL2, DESI1, DESI2, DFFA, DGAT1, DGKE, DHCR7, DHFR2, DHRS12, DHRS7B, DHX15, DHX34, DHX58, DHX8, DIDO1, DLAT, DLGAP5, DMAC1, DMPK, DNAH1, DNAJB5, DNAJC2, DNAJC21, DNAJC3, DNAL1, DNTTIP1, DOCK11, DOCK8, DOLPP1, DPAGT1, DPH2, DPH5, DPM3, DR1, DRAM1, DRC4, DSCC1, DTX3, DTYMK, DUSP10, DUSP22, DUT, DVL2, DYNC1LI2, DYNC2I1, DYRK1A, DZANK1, E4F1, EBF1, EBI3, EBP, ECD, ECHDC1, ECI2, ECSIT, EDEM1, EDF1, EDRF1, EEIG2, EFR3A, EGR3, EIF1AX, EIF2AK1, EIF2AK2, EIF2B3, EIF3M, EIF4A1, EIF5, EIF6, ELF1, ELMOD2, ELP6, EMC2, EMG1, EMID1, EMILIN2, EMP3, ENAM, ENDOD1, ENO3, ENSA, ENTPD4, ENTREP1, EP300, EPB41, EPB41L5, EPDR1, EPHA10, EPS8, EPSTI1, ERAL1, ERCC1, ERCC2, ERCC5, ERCC6L2, ERGIC3, ERI3, ERICH5, ERLEC1, ERN1, ERO1B, ERP44, ESAM, ESCO1, ESF1, ETAA1, ETFB, ETNK1, ETV3, ETV4, ETV6, EVI2A, EXOC8, EXOSC2, EXOSC4, EXOSC7, EZH1, F12, F13A1, FAAP20, FAHD1, FAM107B, FAM174B, FAM199X, FAM204A, FAM20B, FAM53B, FAM76A, FAM81A, FANCE, FARP2, FASTKD3, FBL, FBLN5, FBN1, FBXO11, FBXO30, FBXO34, FBXO5, FBXW7, FBXW9, FCER2, FCGR2B, FCRL5, FCRLB, FDX1, FEM1B, FEM1C, FGD2, FGF11, FGFR4, FGL2, FIG4, FIP1L1, FIS1, FKBP3, FKBP4, FLI1, FLNA, FN3KRP, FNBP4, FOXK1, FOXK2, FRS2, FTSJ1, FTSJ3, FUOM, FUT4, FXYD2, FXYD5, FYRD1, FYTTD1, FZD1, GAB1, GADD45B, GALK1, GALK2, GAPT, GATA3, GATAD1, GATAD2A, GATB, GBP1, GBP3, GCHFR, GCNT1, GDF15, GDI1, GEMIN6, GEMIN8, GET3, GFPT1, GGA3, GGCX, GHITM, GINS3, GLCE, GLG1, GLRX3, GMDS, GMFG, GMPR, GMPR2, GNA15, GNAL, GNG2, GNG7, GNPNAT1, GNS, GOLGA1, GOLT1B, GOPC, GORASP2, GPATCH8, GPBP1, GPBP1L1, GPKOW, GPN2, GPR15, GPR155, GPR180, GPR65, GPR68, GRAMD1A, GRIPAP1, GRWD1, GSAP, GSKIP, GSN, GSS, GSTP1, GSTZ1, GTF2F2, GTPBP10, GTSF1L, GUCY1B1, GYPC, GYS1, H1-2, H2AC6, H2AZ2, HAAO, HAPSTR1, HASPIN, HAUS1, HAX1, HBEGF, HBP1, HDAC1, HDDC2, HDDC3, HDGF, HEBP1, HELB, HELZ2, HENMT1, HERC6, HERPUD2, HES1, HES6, HEXB, HEXIM2, HEY1, HGS, HIPK2, HIVEP1, HIVEP2, HJURP, HM13, HMBS, HMCES, HMGA1, HMGB1, HMGXB3, HMMR, HNRNPC, HNRNPF, HNRNPH1, HNRNPH2, HNRNPUL2, HOOK1, HPS1, HS1BP3, HSD17B10, HSD17B14, HSH2D, HSP90B1, HSPA8, HSPH1, HTATSF1, HUWE1, HYAL2, HYLS1, IARS1, ICAM1, IDH2, IDH3B, IDS, IER5, IFFO1, IFI16, IFI44, IFI44L, IFI6, IFIH1, IFIT2, IFIT5, IFNAR1, IFT20, IGHMBP2, IGIP, IKZF3, IL10RA, IL10RB, IL15, IL15RA, IL1A, IL1R1, IL1RAP, IL21R, IL2RB, ILF3, IMPDH1, INCENP, INPP5A, INPP5E, INSR, INTS13, IPCEF1, IQCC, IQUB, IRAK2, IRAK3, IRAK4, IRF2BP2, IRF2BPL, IRF3, IRS1, ISG20, ISOC1, ISYNA1, ITFG2, ITGAE, ITGAL, ITM2A, ITPA, ITPR2, ITPRID2, ITPRIP, JDP2, JMY, JRK, KAT2A, KAT2B, KAT6A, KAT6B, KCNK5, KCNK6, KCNN4, KCNQ5, KCTD21, KDM3B, KDM4B, KDM5A, KDM6A, KDM6B, KDSR, KIAA1217, KIF11, KIF18A, KIF1C, KIF2A, KIF3A, KIF4A, KIF5B, KLF10, KLHDC3, KLHL17, KLHL36, KMT2C, KRABD2, KRCC1, KRIT1, KYAT1, KYAT3, L3HYPDH, L3MBTL4, LAMP2, LAMTOR1, LAMTOR2, LAMTOR3, LAMTOR4, LAMTOR5, LANCL2, LAP3, LAPTM5, LARS2, LASP1, LAT2, LDLRAD2, LEF1, LGALS1, LGALS9, LGALSL, LIN54, LMO7, LMTK3, LNPEP, LNX2, LONP1, LPAR2, LPAR6, LPCAT4, LRCH1, LRFN1, LRP2BP, LRRC3, LRRC37B, LRRC40, LRRC4B, LRRC51, LRRC59, LRRC69, LRRC8A, LRRC8D, LRSAM1, LSM10, LSM3, LSM4, LTB4R, LTN1, LY86, LYAR, LYRM4, LYRM7, LYSMD2, MAD1L1, MADD, MALT1, MANEAL, MANF, MAP1S, MAP2K2, MAP3K1, MAP3K2, MAP3K20, MAPK1IP1L, MAPK9, MARCHF6, MARCHF9, MARCKSL1, MARK3, MARS1, MARS2, MAST3, MATN1, MAVS, MBD2, MBLAC1, MBNL2, MBTPS2, MCM10, MCM3, MCMBP, MCOLN2, MCTP2, MDFIC, MDGA1, MEA1, MECR, MED10, MED12, MED23, MED7, MEGF8, MEGF9, METTL13, METTL22, METTL23, METTL4, MFHAS1, MFN2, MFSD8, MGAT3, MICAL1, MICU1, MID1IP1, MIF4GD, MIGA2, MINAR1, MINPP1, MIPEP, MIS18A, MISFA, MLST8, MMAB, MMD, MMGT1, MNX1, MOGS, MON1B, MORF4L1, MPHOSPH10, MPHOSPH9, MPP7, MPV17, MRFAP1L1, MRFAP1L2, MRPL11, MRPL13, MRPL14, MRPL15, MRPL16, MRPL17, MRPL20, MRPL21, MRPL24, MRPL3, MRPL34, MRPL35, MRPL37, MRPL46, MRPL47, MRPL58, MRPS12, MRPS2, MRPS31, MRPS6, MRPS7, MSI2, MSRB1, MSS51, MTA2, MTCH2, MTDH, MTERF3, MTF1, MTFR2, MTLN, MTMR14, MTTP, MXRA7, MYBL2, MYD88, MYH9, MYO18A, MYO9B, N4BP2L1, NAA35, NAA38, NAALADL1, NAF1, NAGLU, NAIF1, NAMPT, NANS, NAPSA, NARS1, NAT14, NAT9, NAXE, NCAPD2, NCAPG, NCKAP1L, NCOA2, NCOA5, NDC80, NDEL1, NDUFA12, NDUFA13, NDUFA8, NDUFAF2, NDUFAF8, NDUFB1, NDUFB2, NDUFB3, NDUFS1, NDUFV1, NEIL1, NEIL3, NEK2, NEK6, NELFA, NEMP1, NENF, NET1, NETO1, NEUROG2, NFE2L2, NFX1, NFYB, NGRN, NHLRC2, NID1, NIPA2, NIPSNAP3A, NIT1, NKIRAS1, NKTR, NLRC3, NME1, NME3, NME9, NOA1, NOD2, NOL7, NOP10, NOTCH1, NPC2, NPHP1, NPHP4, NPM3, NPRL3, NR3C1, NRAS, NRDC, NSDHL, NSMCE1, NSMCE2, NT5DC1, NT5DC2, NT5E, NTAQ1, NUCLEOLIN, NUDCD2, NUDT1, NUDT13, NUDT2, NUDT22, NUDT7, NUFIP2, NUMB, NUP153, NUP188, NUP210, NUP58, NUP85, NUP98, NUS1, OAS2, OGDHL, OGFR, OGFRL1, OGG1, ORMDL2, OS9, OSBPL3, OSBPL7, OSGEP, OSTF1, OTUB1, OTUD1, OVGP1, OXSM, P2RX4, P2RY10, PABPC1L, PABPC3, PAF1, PAICS, PAIP2, PAK1IP1, PAN3, PANX1, PAQR6, PARD3, PARL, PARP14, PARP2, PARPBP, PARS2, PBRM1, PBX4, PCBP2, PCED1A, PCLAF, PCMT1, PCMTD1, PCNT, PDCD2L, PDCD6IP, PDE4B, PDE6B, PDHX, PDIA4, PDLIM1, PDP1, PDRG1, PDSS1, PEPD, PER1, PEX14, PFDN2, PGAM5, PGBD4, PGLS, PGP, PGRMC1, PHACTR4, PHB1, PHB2, PHC3, PHF14, PHF23, PHF6, PHIP, PI4K2A, PICALM, PIGF, PIGQ, PIH1D1, PIK3R5, PIM1, PIM2, PKM, PLA1A, PLA2G6, PLAAT4, PLAGL1, PLAGL2, PLBD2, PLCB2, PLCG2, PLEK, PLEKHB2, PLEKHF2, PLEKHG2, PLEKHG7, PLEKHH3, PLEKHM2, PLK1, PLXNB2, PMAIP1, PMVK, PNOC, PNPLA7, PNPLA8, POLA2, POLB, POLD2, POLD4, POLE2, POLH, POLR1F, POLR2G, POLR2I, POLR2K, POLR3E, POLR3F, POLR3GL, POLR3K, POMT1, POP4, POP5, POU2F2, PPFIBP2, PPIA, PPIG, PPIH, PPM1B, PPM1F, PPM1G, PPOX, PPP1R13L, PPP1R15B, PPP1R26, PPP1R3C, PPP1R3E, PPP2CA, PPP2R5B, PPP3CA, PPP6C, PQBP1, PRADC1, PRDM1, PRDX5, PRKAG2, PRKD2, PRMT6, PROCA1, PRPF18, PRPF19, PRPF38A, PRPF38B, PRPSAP1, PRR11, PRR7, PRRG4, PRXL2C, PSD4, PSENEN, PSMA7, PSMB2, PSMB4, PSMB6, PSMB7, PSMC4, PSMC5, PSME4, PSMG3, PSPC1, PTAFR, PTBP3, PTGES2, PTK2B, PTOV1, PTRH2, PTRHD1, PURB, PUS1, PUSL1, PWWP2A, PWWP3A, PYROXD1, QNG1, QSER1, QSOX2, R3HDM1, RAB11FIP2, RAB24, RAB33A, RAB6A, RAB9A, RAB9B, RAD23A, RAD51, RAE1, RAI1, RALB, RALGAPA2, RALGPS1, RANBP2, RAP2A, RAPGEF2, RAPGEF5, RAPGEF6, RARS1, RASAL3, RASGRP1, RASSF1, RB1, RBBP5, RBBP8, RBL2, RBM14, RBM18, RBM19, RBM22, RBM5, RCBTB1, RDH14, REL, RELA, RELCH, RENBP, RER1, RERE, RETREG3, RFC3, RFESD, RFX2, RFXANK, RGCC, RGS10, RHBDF2, RHNO1, RHOBTB2, RHOQ, RIC1, RIC8B, RIGI, RIMS3, RIOK1, RIOK3, RIPOR1, RIPPLY3, RLN1, RMI1, RNASEH2A, RNASET2, RNF122, RNF135, RNF138, RNF169, RNF187, RNF207, RNF220, RNF38, RNF6, RNPC3, RNPEP, RO60, ROGDI, RP9, RPL13, RPL17-C18orf32, RPL22, RPL23A, RPL27A, RPL29, RPL32, RPL34, RPL36, RPL36A, RPL37, RPL37A, RPL39L, RPL41, RPL5, RPL6, RPP25L, RPP38, RPS11, RPS15, RPS24, RPS6KB2, RPS6KC1, RPSA, RPUSD3, RRAGA, RRP36, RRP9, RSAD2, RSBN1L, RSPH3, RSRC2, RSU1, RTF2, RTN3, RTN4, RUBCN, RUBCNL, RUNX1, RUNX3, S100A4, S100A6, S1PR4, SAC3D1, SACK1D, SAMD10, SAMD4B, SAMD9, SAMD9L, SASS6, SBNO1, SCAND1, SCARB1, SCFD2, SCIMP, SDF2, SDHAF1, SDHAF2, SDR39U1, SEC24A, SEC24B, SEC63, SEH1L, SEMA4C, SENP5, SENP8, SEPSECS, SEPTIN9, SERF2, SERINC1, SERINC2, SERTAD2, SETDB1, SETDB2, SF3A2, SF3B5, SFI1, SGCA, SGMS2, SGPP2, SGSM2, SH2D5, SH3BP1, SH3PXD2A, SH3YL1, SHFL, SHISA5, SHOC2, SIDT1, SIDT2, SIN3B, SIRAL1, SIRAL2, SIT1, SIVA1, SKIC8, SKIL, SLA2, SLAMF1, SLC12A2, SLC16A13, SLC16A3, SLC16A5, SLC23A3, SLC25A1, SLC25A10, SLC25A11, SLC25A17, SLC25A28, SLC25A39, SLC25A4, SLC26A2, SLC26A6, SLC27A1, SLC27A5, SLC29A2, SLC35B3, SLC35D2, SLC35E4, SLC37A1, SLC38A1, SLC38A2, SLC39A11, SLC39A3, SLC41A3, SLC44A1, SLC44A2, SLC49A4, SLC4A2, SLC4A7, SLC5A3, SLC61A1, SLC68A1, SLC7A6, SLC9A7, SLCO5A1, SLF2, SLK, SLU7, SLX4, SLX4IP, SMAD7, SMAD9, SMAP1, SMC1A, SMC2, SMCR8, SMIM12, SMIM19, SMPD4, SNAP47, SNAPC3, SNAPC4, SNAPC5, SNAPIN, SNF8, SNIP1, SNN, SNRNP25, SNRNP70, SNRPA, SNRPD2, SNU13, SNX10, SNX11, SNX17, SNX2, SNX4, SNX5, SNX8, SOCS4, SON, SORBS3, SORL1, SOX9, SPACDR, SPAG1, SPATA13, SPATA2, SPATS2L, SPCS3, SPDYA, SPINT1, SPOPL, SPRY1, SPRY2, SPRY4, SPTLC2, SRRM5, SRSF5, SRSF7, SSH1, SSR1, SSRP1, ST3GAL3, ST6GAL1, ST8SIA5, STAMBPL1, STAP1, STARD3, STAT2, STEAP3, STIM1, STIP1, STK10, STK36, STMN1, STOML2, STX11, STX3, STX5, STXBP2, STXBP5, SUCLG1, SUGP2, SUMO3, SUPT4H1, SURF2, SURF6, SVBP, SWI5, SWT1, SYBU, SYK, SYNE3, SYNM, SYT11, TAF12, TAF1A, TAF5, TAF7, TAFAZZIN, TANK, TAOK3, TAPBPL, TAPT1, TATDN3, TAX1BP3, TBC1D17, TBC1D22A, TBC1D22B, TBC1D9, TBK1, TBX19, TBX6, TCIRG1, TCP11L2, TDP1, TDP2, TDRD7, TEFM, TENT2, TET3, TEX2, TFAP2E, TFB2M, TFEB, TGFBR3, THEM6, THOC1, THOP1, THRAP3, THYN1, TIA1, TIAL1, TICAM1, TICRR, TIMM8B, TIPRL, TJAP1, TJP2, TK1, TLK1, TM7SF2, TM9SF3, TMA16, TMED5, TMED7, TMED8, TMEM109, TMEM117, TMEM123, TMEM126B, TMEM127, TMEM131L, TMEM134, TMEM138, TMEM140, TMEM141, TMEM14B, TMEM150A, TMEM167A, TMEM168, TMEM177, TMEM181, TMEM186, TMEM238, TMEM245, TMEM263, TMEM267, TMEM268, TMEM38A, TMEM42, TMEM43, TMEM63B, TMEM79, TMEM86B, TMTC4, TMUB2, TMX4, TNFAIP8, TNFRSF11A, TNFRSF13B, TNFRSF17, TNFRSF9, TNFSF10, TNFSF13B, TNRC6C, TOM1, TOMM34, TOR1A, TOR1AIP1, TP53, TP53I3, TPCN2, TPMT, TPST1, TRA2B, TRAF4, TRAK1, TRANK1, TRAPPC1, TRAPPC2L, TRAPPC8, TRIAP1, TRIM13, TRIM21, TRIM22, TRIM33, TRIM38, TRIM4, TRIM44, TRIM46, TRIM52, TRIM56, TRIM65, TRIO, TRIP11, TRIP13, TRIP4, TRIP6, TRIT1, TRMT112, TRMT13, TRPS1, TRUB1, TSEN15, TSFM, TSNAX, TSPAN33, TSPAN4, TSPO, TSPYL5, TSR2, TSSC4, TSTD1, TTC1, TTC7A, TTI1, TTK, TUBB4B, TUBE1, TUBG1, TUFM, TUG1, TULP4, TUT7, TXN2, TXNDC12, TXNDC17, TXNDC5, TXNDC9, TYK2, TYW5, U2AF2, U2SURP, UBA52, UBAP1, UBAP2L, UBB, UBE2C, UBE2D2, UBE2J1, UBE2L6, UBE2T, UBE2Z, UBE3D, UBL5, UBL7, UBQLN1, UBQLN2, UBXN1, UCKL1, UEVLD, UHMK1, UMPS, UNC119B, UNC13D, UPF1, UPF2, UQCC5, UQCR10, UQCRB, UQCRQ, USP15, USP16, USP25, USP32, USP45, USP53, USP6NL, USPL1, UTP11, UTP14A, UTP20, UTRN, VAMP5, VAMP8, VASH2, VCPIP1, VEGFA, VGLL4, VIM, VPS11, VPS13A, VPS13C, VPS25, VPS36, VPS41, VPS4B, VPS72, VSTM4, VWCE, WASHC2C, WASHC4, WASL, WBP4, WDFY4, WDR13, WDR18, WDR24, WDR4, WDR44, WDR45B, WDR53, WDR59, WDR62, WDR7, WDR76, WDR97, WDSUB1, WIPF1, WNT10A, WRNIP1, WSB1, XAF1, XRCC2, XRCC4, XRCC5, XRN1, XYLB, YIPF5, YJU2B, YME1L1, YWHAB, ZBED4, ZBED5, ZBED8, ZBTB20, ZBTB33, ZBTB34, ZBTB39, ZBTB41, ZBTB42, ZBTB45, ZBTB5, ZBTB7A, ZC3H12A, ZC3H12D, ZC3H18, ZC3HAV1, ZC3HAV1L, ZC3HC1, ZCCHC17, ZCCHC18, ZCWPW1, ZCWPW2, ZDHHC13, ZDHHC16, ZDHHC17, ZDHHC2, ZDHHC8, ZFAND3, ZFC3H1, ZFP3, ZFP36L1, ZHX2, ZKSCAN2, ZKSCAN8, ZMAT5, ZMIZ2, ZMPSTE24, ZNF101, ZNF106, ZNF12, ZNF181, ZNF207, ZNF214, ZNF215, ZNF22, ZNF225, ZNF226, ZNF232, ZNF256, ZNF264, ZNF266, ZNF275, ZNF280C, ZNF283, ZNF30, ZNF304, ZNF316, ZNF319, ZNF32, ZNF329, ZNF333, ZNF34, ZNF350, ZNF354C, ZNF394, ZNF404, ZNF407, ZNF418, ZNF430, ZNF441, ZNF446, ZNF507, ZNF511, ZNF524, ZNF529, ZNF543, ZNF567, ZNF57, ZNF579, ZNF598, ZNF606, ZNF616, ZNF629, ZNF677, ZNF682, ZNF687, ZNF692, ZNF699, ZNF70, ZNF700, ZNF740, ZNF75A, ZNF75D, ZNF77, ZNF772, ZNF783, ZNF784, ZNF792, ZNF800, ZNF804A, ZNF821, ZNF83, ZNF830, ZNF84, ZNF878, ZSCAN16, ZSCAN21, ZW10, ZWILCH, ZXDA, ZXDC
Column: 41467_2019_13762_MOESM18_ESM.xlsx-Supplementary_Data_15-Unnamed_6
Caption: FastQTL. The significant concordant interactions identified from this analysis are provided in Supplementary Data **15**  Supplementary Data 15

Genes (100): ACCS, ADAM15, ADAP1, AEBP1, AGA, ANKLE1, ARSA, B3GALNT1, BLK, C11orf21, C17orf75, C20orf204, CARMIL1, CCDC126, CENPK, CHPT1, CHURC1, CSTB, CTNNAL1, DAP, DENND2D, DNAJC15, DNAJC21, EMC9, ERAP1, ERAP2, FAM167A, FAM53A, FUT4, GALC, GJC1, GM2A, GSKIP, IL19, IL32, IRF5, LDHC, LIAT1, MDGA1, METTL27, MRPL14, MRS2, MUL1, MXRA7, NDUFB1, NDUFS5, NME6, NNT, NT5C3B, OGDHL, OXTR, PARD6G, PARP15, PEX6, PIGN, PILRB, PIP5K1C, PKHD1L1, PM20D2, PRKAR1B, PRPF6, PRXL2C, QSOX1, RAD51C, RBM43, RBMS2, S1PR4, SAMD10, SEL1L3, SERPINB10, SIRAL2, SLC27A5, SLFN5, SNRNP25, ST7L, SURF1, SYNGR1, SYNGR3, TAF1B, TEF, TIMM10, TRAPPC4, TRIM4, TSTD1, TYW2, UGT2B17, ULK4, VLDLR, VSIR, WDR97, WDSUB1, XRRA1, YEATS4, ZC2HC1A, ZNF232, ZNF266, ZNF320, ZNF79, ZNF880, ZNHIT6
Column: 41467_2019_13762_MOESM18_ESM.xlsx-Supplementary_Data_15-Unnamed_10
Caption: FastQTL. The significant concordant interactions identified from this analysis are provided in Supplementary Data **15**  Supplementary Data 15

Paper: PMC6969137 (part 8 of 11)
